Paper: PMC2721007
Source: Rummagene, which extracts columns of genes from supplementary tables. Genes are given as human symbols even where the study used another organism, and not in the table's order.

Column: v1.xml-Table_1-Disease
Genes (20): AFG3L2, ATXN1, ATXN10, ATXN3, ATXN7, CACNA1A, EEF2, FGF14, ITPR1, KCNC3, KCND3, PDYN, PNPT1, PPP2R2B, PRKCG, SPTBN2, TBP, TMEM240, TTBK2, TWNK

Column: v1.xml-Table_1-Gene
Genes (16): ATXN1, ATXN10, ATXN2, ATXN3, ATXN7, ATXN8, CACNA1A, FGF14, ITPR1, KCNC3, PLEKHG4, PPP2R2B, PRKCG, SPTBN2, TBP, TTBK2
